Source: Rummagene, which extracts columns of genes from supplementary tables. Genes are given as human symbols even where the study used another organism, and not in the table's order.

Genes (19): BBS9, C12orf57, C2, C3, C4A, C5, C6, C7, C9, CD82, CKLF, MIEN1, NUCLEOLIN, PLAC8, POLR3F, POLR3G, POLR3H, SUPT20H, TBL1XR1
Column: 1471-2334-13-199-S1.xls-table-Isolate_Number
Caption: Plasmid mediated resistance to cephalosporins and quinolones was seen in 22/35 (63%). Of these 2**1**  Additional file 1Details of resistance mechanisms of the 35 multi-drug resistant E. coli among healthy women attending antenatal clinics in two hospitals in Ujjain, India  Click here for file

Paper: PMC3655905
